Gene lists read by software from the paper's tables and supplementary files (Rummagene). Names were converted to human gene symbols, whatever the organism studied; row order is not kept.

Genes (5): CHI3L1 EGFR GFAP MMP9 VEGFA
Column: v1.xml-Table_1-Unnamed_3

Paper: PMC3927555
